Paper: PMC9869281
Gene lists read by software from the paper's tables and supplementary files (Rummagene). Names were converted to human gene symbols, whatever the organism studied; row order is not kept.

Column: Table1.XLSX-TableS1-Gene_Name
Caption: Click here for additional data file
Genes (557): ABCC2 ABHD12 ACP2 ACVR1 ADAM10 ADAM15 ADAM17 ADAM19 ADAM9 ADAMTS12 ADAMTS15 ADAMTS4 ADAMTSL4 ADCY3 ADGRA3 ADGRG6 ADGRL4 AEBP1 AGA AGRN ALCAM ALG9 AMIGO2 ANGPTL4 ANO1 ANO6 ANPEP ANTXR1 APLP2 APMAP APP ARSB ARSK ARSL ASAH1 ASPH ATF6 ATF6B ATG9A ATP1B1 ATP1B3 ATP6AP1 ATP6V0A2 ATRAID ATRN AXL B3GLCT B3GNT2 B4GALT3 B4GALT5 B4GALT6 BACE1 BCAM BGN BPNT2 BSCL2 BSG BST2 BTD BTN2A1 C1RL C1orf159 CACHD1 CACNA2D1 CADM1 CADM4 CALU CANT1 CASD1 CD109 CD151 CD164 CD200 CD274 CD276 CD320 CD40 CD44 CD46 CD47 CD55 CD59 CD63 CD68 CD70 CD74 CD82 CD9 CD96 CDC50A CDH12 CDH13 CDH2 CELSR2 CEMIP2 CERCAM CERS2 CHPF2 CHRNA5 CHST12 CHST3 CHST6 CHSY1 CHSY3 CLCN2 CLDND1 CLEC2B CLN5 CLPTM1 CLPTM1L CLSTN1 CLU CNNM4 CNPY3 CNTNAP1 COL12A1 COL2A1 COL5A1 COL5A2 COL6A1 COL6A2 COLEC12 COLGALT1 COLGALT2 CPA4 CPD CPVL CREB3 CREG1 CRELD1 CRELD2 CRIM1 CRTAP CSPG4 CTBS CTHRC1 CTSA CTSB CTSC CTSD CTSF CTSL CTSV CTSZ CXADR DAG1 DCBLD1 DCBLD2 DIAPH3 DKK3 DPP7 DPY19L4 DSE DSG2 ECE1 ECM1 EDEM3 EGFR EIF2AK3 EMB EMC1 EMC10 EMP1 EMP3 ENG ENPP1 ENTPD5 EOGT EPHA2 EPHB2 EPHB4 ERAP1 ERBB2 ERBB3 ERGIC2 ERLEC1 ERO1A ERO1B EXT2 EXTL3 F2R F3 FAM20C FAM234A FAS FAT1 FICD FKBP10 FKBP7 FKBP9 FKRP FOXRED2 FZD1 FZD7 GAA GALNS GALNT1 GANAB GBA1 GGCX GGH GGT7 GLA GLB1 GLB1L GLCE GLG1 GLMP GNPTG GNS GOLM1 GPAA1 GPC1 GPNMB GPR107 GPRC5A GRN GUSB GXYLT1 H6PD HAPLN1 HEG1 HEXA HEXB HGSNAT HLA-A HLA-B HLA-C HLA-DMB HLA-DPA1 HLA-DPB1 HLA-DRA HLA-DRB1 HLA-DRB4 HLA-F HM13 HMCN1 HPSE HS2ST1 HSP90B1 HSPA13 HTATIP2 HYOU1 ICAM1 ICAM5 IDS IFI30 IGF1R IGF2R IGFBP3 IGSF3 IGSF8 IKBIP IL13RA2 IL17RD IL6ST INVS ITGA1 ITGA2 ITGA3 ITGA4 ITGA5 ITGA6 ITGAV ITGB1 ITGB3 ITGB4 ITGB5 ITGB8 ITPR1 ITPRIP JKAMP JMJD8 KATNBL1 KIAA0319L KIAA1549 KIRREL1 L1CAM LAMA4 LAMA5 LAMB1 LAMB2 LAMC1 LAMP1 LAMP2 LDLR LEMD2 LGALS3BP LGMN LIPA LMF2 LNPEP LOXL2 LOXL3 LOXL4 LRP1 LRP10 LRP11 LRP5 LRP6 LRP8 LRPAP1 LTBP3 LTBR LY6K M6PR MAN2A2 MAN2B1 MAN2B2 MBTPS1 MCAM MCOLN1 MEGF8 MELTF MET METTL9 MIA3 MICA MICB MINPP1 MME MOGS MPZL1 MRC2 MYORG NAAA NAGA NAGLU NAIF1 NBL1 NCEH1 NCLN NCSTN NEGR1 NEU1 NGFR NOP56 NOTCH1 NOTCH2 NPC1 NPC2 NPTXR NRP1 NT5E NUDCD2 NUP210 OGFOD3 OR14J1 OSMR OSTM1 P3H1 P3H2 P3H3 P3H4 P4HA1 P4HA2 PACC1 PANX1 PBXIP1 PCDHA6 PCDHB6 PCDHGC3 PCYOX1 PCYOX1L PDGFC PDZD4 PEMT PGAP3 PGAP6 PIEZO1 PIGN PIGS PIGT PKD2 PLAT PLAUR PLBD2 PLD3 PLOD1 PLOD2 PLOD3 PLPP2 PLTP PLXNA1 PLXNB1 PLXNB2 PLXNB3 PLXND1 PNPLA6 POFUT1 POGLUT1 POGLUT2 POGLUT3 POMK POMT1 POMT2 PON2 PPIB PPIC PPT1 PRCP PRKCSH PRNP PROCR PRSS23 PSAP PTGFRN PTK7 PTPRF PTPRJ PTPRK PTPRS PVR PXDN QSOX1 QSOX2 RCC2 RCN1 RCN3 RGMB RNASET2 RNF13 ROBO1 ROR1 RPN1 SCAP SCARA3 SCARB1 SCARB2 SEL1L SELENON SEMA3A SEMA3C SEMA4B SEMA4C SEMA4D SEMA7A SERINC2 SERPINA3 SERPINE2 SEZ6L2 SGCB SGSH SIAE SIL1 SLC11A2 SLC12A4 SLC12A6 SLC12A7 SLC15A4 SLC1A3 SLC1A5 SLC29A1 SLC2A1 SLC2A13 SLC39A14 SLC39A8 SLC3A2 SLC43A3 SLC44A1 SLC44A2 SLC46A1 SLC4A7 SLC6A15 SLC7A1 SLCO3A1 SLCO4A1 SLITRK6 SMO SMPD1 SORT1 SPARC SPPL2A SPPL2B SSR1 SSR2 ST3GAL4 ST3GAL5 STIM1 STT3A STT3B SUCO SULF2 SUMF1 SUMF2 SUN1 SUN2 SUSD2 SV2A SYPL1 TCTN2 TENM3 TFPI2 TFRC TGFB1 TGFBR2 TGOLN2 THBS1 THBS3 TIMP1 TLR3 TM2D1 TM2D3 TM4SF19 TM9SF3 TMED4 TMED9 TMEM106B TMEM106C TMEM123 TMEM131 TMEM181 TMEM219 TMEM248 TMEM59 TMEM62 TMEM63A TMEM67 TMEM87A TMEM87B TMEM9 TMX3 TMX4 TNC TNFRSF21 TOR1AIP1 TOR1AIP2 TOR1B TOR2A TOR4A TPBG TPP1 TRHDE TRPV2 TRPV4 TSPAN13 TSPAN14 TSPAN3 TSPAN4 TTC17 TTYH3 TULP2 TXNDC11 TXNDC15 TYR UGGT1 UGGT2 UGT8 UNC5D UST VCAN VIPR1 VSIG10 VSIR WFS1 WNT5A YIPF3

Column: Table1.XLSX-TableS2-Gene_Name
Caption: Click here for additional data file
Genes (297): ACP2 ADAM15 ADAM19 ADAM9 ADAMTS4 ADGRG6 AGA AGRN ALCAM ANO6 ANPEP ANTXR1 APMAP ARSB ARSL ASAH1 ASPH ATF6 ATF6B ATP1B1 ATP1B3 ATP6AP1 ATP6V0A2 ATRN AXL B3GLCT B4GALT3 BCAM BPNT2 BSCL2 BSG BTD CACNA2D1 CADM1 CALU CD109 CD274 CD276 CD40 CD44 CD46 CD47 CD55 CD59 CD63 CD70 CD74 CD96 CDC50A CDH13 CDH2 CEMIP2 CERCAM CHST12 CLCN2 CLDND1 CLPTM1 CLPTM1L CLU CNPY3 CNTNAP1 COL12A1 COL5A2 COL6A1 COL6A2 COLEC12 COLGALT1 CPA4 CPD CPVL CREB3 CREG1 CRELD2 CRIM1 CRTAP CSPG4 CTBS CTSC CTSD CTSF CTSL CTSZ DPP7 ECE1 EDEM3 EGFR EMC1 ENPP1 EOGT EPHA2 EPHB2 EPHB4 ERAP1 ERBB2 ERO1A EXT2 F3 FAM20C FAM234A FAS FAT1 FKBP10 FKBP9 FKRP FOXRED2 GAA GBA1 GGT7 GLA GLB1 GLCE GLG1 GLMP GNS GOLM1 GRN GUSB GXYLT1 HEXA HLA-A HLA-B HLA-C HLA-DPA1 HLA-DRA HLA-DRB1 HLA-DRB4 HS2ST1 HSP90B1 HYOU1 ICAM1 IDS IGF1R IGF2R IGSF3 IKBIP ITGA1 ITGA2 ITGA3 ITGA4 ITGA5 ITGA6 ITGAV ITGB1 ITGB5 ITGB8 JKAMP KIRREL1 L1CAM LAMA4 LAMA5 LAMB1 LAMB2 LAMC1 LAMP1 LAMP2 LDLR LGALS3BP LIPA LMF2 LNPEP LOXL3 LRP1 LRP10 LRP11 LRP5 LRPAP1 LTBP3 LTBR LY6K M6PR MAN2A2 MAN2B1 MCAM MET METTL9 MIA3 MICA MPZL1 MRC2 NAAA NAGA NAGLU NBL1 NCEH1 NCLN NCSTN NEU1 NPC2 NRP1 NT5E NUP210 OSTM1 P3H1 P3H4 P4HA1 P4HA2 PBXIP1 PCDHA6 PCDHGC3 PCYOX1 PDGFC PGAP6 PIEZO1 PIGS PKD2 PLAUR PLBD2 PLD3 PLOD1 PLOD2 PLOD3 PLPP2 PLXNA1 PLXNB2 POGLUT1 POGLUT2 POGLUT3 POMK POMT1 PPIB PPT1 PRKCSH PRNP PSAP PTGFRN PTK7 PTPRF PTPRJ PXDN QSOX2 RCN1 RNASET2 ROBO1 RPN1 SCARB2 SEL1L SEMA3C SEMA4C SEMA4D SEMA7A SERPINE2 SEZ6L2 SIAE SIL1 SLC12A7 SLC15A4 SLC29A1 SLC2A1 SLC2A13 SLC3A2 SLC43A3 SLC44A2 SLC46A1 SLC7A1 SLCO4A1 SMO SORT1 SSR1 SSR2 ST3GAL4 STT3A STT3B SUCO SULF2 SUMF1 SUMF2 SUN2 SUSD2 SV2A SYPL1 TENM3 TFPI2 TFRC THBS1 THBS3 TIMP1 TLR3 TM2D3 TM9SF3 TMED4 TMEM106B TMEM106C TMEM87A TMEM87B TMX3 TNC TOR1B TOR4A TPBG TPP1 TSPAN3 TTYH3 TXNDC11 TXNDC15 TYR UGT8 VSIR

Column: Table1.XLSX-TableS3-Gene_Name
Caption: Click here for additional data file
Genes (236): ACP2 ADAM19 ADAM9 ADAMTS4 ADGRG6 AGA AGRN ALCAM ANO6 ANPEP ANTXR1 APMAP ARSB ARSL ASAH1 ASPH ATF6B ATP1B1 ATP6AP1 ATP6V0A2 ATRN AXL B3GLCT B4GALT3 BCAM BPNT2 BSCL2 BSG BTD CACNA2D1 CADM1 CALU CD109 CD274 CD276 CD44 CD46 CD47 CD55 CD59 CD74 CD96 CDC50A CDH13 CDH2 CEMIP2 CERCAM CHST12 CLDND1 CLPTM1 CLPTM1L CLU CNPY3 COL12A1 COL5A2 COL6A1 COL6A2 COLEC12 COLGALT1 CPA4 CPD CPVL CREB3 CREG1 CRELD2 CRIM1 CRTAP CSPG4 CTBS CTSC CTSD CTSF CTSL CTSZ DPP7 ECE1 EDEM3 EGFR EMC1 ENPP1 EOGT EPHA2 ERAP1 ERBB2 ERO1A F3 FAM234A FAT1 FKBP10 FKBP9 FOXRED2 GAA GBA1 GLA GLB1 GLCE GLG1 GLMP GNS GRN GUSB GXYLT1 HEXA HLA-B HLA-DPA1 HLA-DRB1 HS2ST1 HSP90B1 HYOU1 ICAM1 IDS IGF2R ITGA1 ITGA2 ITGA3 ITGA4 ITGA5 ITGA6 ITGAV ITGB1 ITGB5 ITGB8 JKAMP L1CAM LAMA4 LAMA5 LAMB2 LAMC1 LAMP1 LAMP2 LGALS3BP LIPA LMF2 LNPEP LOXL3 LRP1 LRP10 LRP11 LRP5 LRPAP1 LTBP3 M6PR MAN2A2 MAN2B1 MCAM MET METTL9 MIA3 MRC2 NAAA NAGA NAGLU NCEH1 NCLN NCSTN NEU1 NPC2 NRP1 NT5E NUP210 P3H1 P3H4 P4HA2 PCDHGC3 PCYOX1 PGAP6 PIEZO1 PKD2 PLAUR PLBD2 PLOD1 PLOD2 PLOD3 PLPP2 PLXNA1 PLXNB2 POGLUT1 POGLUT2 POGLUT3 POMK POMT1 PPIB PRKCSH PRNP PSAP PTGFRN PTK7 PTPRJ PXDN RCN1 ROBO1 SCARB2 SEL1L SEMA3C SEMA4C SEMA4D SERPINE2 SEZ6L2 SIAE SIL1 SLC12A7 SLC15A4 SLC2A1 SLC43A3 SLCO4A1 SMO SSR1 SSR2 ST3GAL4 STT3B SULF2 SUMF2 SUN2 SUSD2 SYPL1 TFRC THBS1 THBS3 TLR3 TM2D3 TM9SF3 TMED4 TMEM106B TMEM106C TMEM87A TMEM87B TMX3 TNC TOR1B TOR4A TPBG TPP1 TXNDC11 TXNDC15 TYR UGT8
